Gene lists read by software from the paper's tables and supplementary files (Rummagene). Names were converted to human gene symbols, whatever the organism studied; row order is not kept.

Genes (9): SCN1A, TSC1, HUWE1, MECP2, CNPY3, ALG2, GRIN2B, KDM6B, SLC12A5
Column: fcad243.nxml--Gene_sequence_ID
Caption: 43 pathogenic or likely pathogenic mutations and 10 VUS matching the clinical profile with **2**  List of likely pathogenic variantsSCN8ASCN2AGRIN1STXBP1KCNT1SCN1AEIF2B2KCNQ2UGP2NARS2MAST1ALDH7A1PNPO

Paper: PMC10702464
